Source: Rummagene, which extracts columns of genes from supplementary tables. Genes are given as human symbols even where the study used another organism, and not in the table's order.

Genes (5): TLR4, TLR3, TLR5, TLR7, TLR2
Column: ECE3-10-12246-s002.xlsx-S2_GenBank_ID-Unnamed_1; ECE3-10-12246.nxml--Species
Caption: TLR2A inconsistently, but not TLR2B. Therefore, we designed species‐specific primers for TLR2A (aegiTLR2; Table **S1**)  Table S1‐S12  Click here for additional data file

Paper: PMC7663051
